Paper: PMC8250252 (part 4 of 9)
Gene lists read by software from the paper's tables and supplementary files (Rummagene). Names were converted to human gene symbols, whatever the organism studied; row order is not kept.

Column: PMIC-21-2000279-s005.xlsx-List_of_DAPs-Unnamed_28
Genes (2119): AAGAB, AARS2, AASDH, AATF, ABCA3, ABCB10, ABCB9, ABCC4, ABCD3, ABCE1, ABHD13, ABHD6, ABL2, ACAA2, ACACA, ACAD9, ACADVL, ACAP2, ACAT1, ACOT13, ACOT8, ACSL4, ACTR10, ACTR1A, ADAM15, ADAM9, ADCY6, ADD1, ADD2, ADD3, ADGRB1, ADGRE5, ADGRL2, ADIPOR1, ADK, ADPGK, ADPRS, AFG2B, AGAP1, AGFG1, AGO2, AGPAT2, AGPAT3, AGPAT4, AGPAT5, AGRN, AGTPBP1, AHCTF1, AHCYL1, AHCYL2, AHNAK2, AHR, AIP, AK4, AKAP1, AKAP11, AKAP12, AKAP17A, AKAP3, AKT2, AKTIP, ALCAM, ALDH1A2, ALDH1B1, ALDH2, ALDH9A1, ALG1, ALG11, ALG14, ALG3, ALG5, ALG6, ALG8, ALMS1, AMIGO2, AMMECR1L, AMOT, ANAPC1, ANAPC10, ANAPC13, ANAPC16, ANAPC4, ANAPC5, ANAPC7, ANKH, ANKHD1, ANKMY2, ANKRD13A, ANKRD17, ANKRD26, ANKRD28, ANKRD50, ANKRD52, ANKS6, ANO5, ANP32A, ANP32B, ANP32E, ANTXR1, ANXA11, AP1AR, AP1B1, AP1G1, AP1M1, AP1S2, AP2B1, AP2M1, AP2S1, AP5Z1, APBB1, APBB2, APC, APH1A, APMAP, APPL1, APPL2, AQR, ARAP2, ARCN1, AREL1, ARF1, ARFGAP1, ARFGAP2, ARFGEF1, ARFGEF2, ARFGEF3, ARFIP2, ARHGAP21, ARHGAP23, ARHGAP29, ARHGAP35, ARHGAP8, ARHGEF1, ARHGEF10, ARHGEF16, ARL1, ARL13B, ARL6IP6, ARMC10, ARMC6, ARMCX2, ARMCX3, ARNT, ARV1, ARVCF, ASCC3, ASDURF, ASPH, ASTN1, ATAD3A, ATAD5, ATF6, ATF6B, ATG2B, ATL1, ATL2, ATP11C, ATP13A2, ATP13A3, ATP2A2, ATP2B1, ATP2B4, ATP5F1B, ATP5F1D, ATP6V0C, ATP6V0D1, ATP7A, ATP9A, ATPAF1, ATRX, ATXN3, AUH, AVEN, AZI2, B2M, B3GALT6, B3GAT3, B4GAT1, BACE2, BAG2, BAG3, BAG4, BAG5, BANF1, BAP1, BASP1, BAX, BAZ1B, BAZ2A, BBS2, BBS7, BBX, BCAR1, BCAR3, BCL2L13, BCOR, BCR, BEND3, BICRA, BIRC6, BLVRB, BLZF1, BMPR1B, BMS1, BOD1, BOP1, BORCS6, BRCA2, BRD2, BRK1, BSCL2, BSDC1, BTN2A1, BTN2A2, BTN3A2, BTN3A3, BUB1, BUB1B, BUD13, BUD31, C11orf98, C18orf32, C19orf47, C19orf53, C1QBP, C1orf21, C2CD3, C2CD4C, C2CD5, C5orf15, C5orf22, C6orf47, CA12, CAB39, CABLES1, CACHD1, CACYBP, CADM4, CALCOCO2, CALR, CAMKK1, CAMKK2, CAMSAP1, CAMSAP2, CAMSAP3, CAMTA1, CAPN2, CAPN7, CARM1, CASK, CASKIN2, CASP7, CASP8, CAT, CAVIN1, CBARP, CBX2, CBX4, CC2D1A, CC2D1B, CCAR2, CCDC102A, CCDC117, CCDC124, CCDC137, CCDC138, CCDC14, CCDC22, CCDC66, CCDC77, CCDC8, CCDC85C, CCDC88A, CCDC9, CCDC92, CCDC93, CCNB1, CCNB2, CCNY, CCP110, CCPG1, CCSER2, CCT2, CCT3, CCT5, CCT6A, CCT7, CCT8, CD44, CD83, CDC16, CDC20, CDC23, CDC25C, CDC27, CDC37, CDC42EP1, CDC42EP4, CDC73, CDK13, CDK16, CDK5, CDKN2A, CEBPZ, CELSR1, CENPC, CENPH, CENPK, CENPV, CEP120, CEP131, CEP152, CEP192, CEP20, CEP350, CEP43, CEP55, CEP63, CEP72, CEP76, CEP85, CEP89, CEP97, CEPT1, CERS4, CERS5, CERS6, CFAP97, CGN, CHD8, CHML, CHMP2A, CHMP6, CHMP7, CHST14, CHTOP, CIAO2B, CIBAR1, CIP2A, CISD1, CIZ1, CKS2, CLASP2, CLCN2, CLDN1, CLIC1, CLINT1, CLIP1, CLMN, CLN6, CLN8, CLNS1A, CLPTM1, CLPTM1L, CLSPN, CLTC, CLUH, CNDP2, CNIH4, CNNM2, CNOT1, CNOT10, CNOT2, CNP, CNPY2, CNTNAP1, CNTROB, COBL, COG1, COG2, COG4, COG6, COG8, COIL, COLEC12, COLGALT1, COMMD1, COMMD2, COMMD3, COMMD4, COMMD6, COMMD8, COMT, COPB1, COX15, CPEB4, CPNE8, CPSF2, CPSF3, CRAT, CRK, CRKL, CRTC1, CRYBG3, CSAD, CSDE1, CSNK1A1, CSNK1D, CSNK1E, CSNK1G3, CSPG4, CSPP1, CSTF1, CSTF2, CSTF2T, CSTPP1, CTDNEP1, CTDSP1, CTNNB1, CTNND1, CTPS2, CTR9, CTSB, CUX1, CYB5B, CYB5R3, CYBA, CYLD, CYP7B1, DAD1, DAG1, DAGLB, DBT, DCAF13, DCAKD, DCBLD1, DCDC2, DCLK1, DCP1A, DCTN2, DCTN4, DCTN5, DCTN6, DCXR, DDOST, DDX11, DDX19A, DDX28, DDX31, DDX3X, DDX41, DDX49, DDX50, DDX51, DDX54, DDX55, DDX6, DEGS1, DENND4A, DENND4B, DENND4C, DENND6A, DENR, DERA, DERL1, DERL2, DERPC, DESI2, DGAT1, DGCR2, DGKH, DHCR24, DHPS, DHRS1, DHRS4, DHRS7B, DHX29, DHX35, DHX57, DHX8, DIABLO, DIAPH2, DIAPH3, DICER1, DIMT1, DIPK2A, DLG1, DLG3, DLG5, DLGAP5, DMD, DMTN, DMXL1, DNA2, DNAAF10, DNAAF2, DNAAF5, DNAJB6, DNAJC10, DNAJC12, DNAJC14, DNAJC18, DNAJC25, DNAJC3, DNAJC7, DNM1L, DNM2, DNMBP, DNPEP, DOCK11, DOCK4, DOCK7, DONSON, DPCD, DPH1, DPY30, DSG1, DSG2, DST, DTX3L, DYNC2H1, DYNLRB1, E2F4, EARS2, EBP, ECD, ECE1, EDA, EDF1, EDRF1, EEF2K, EEFSEC, EEPD1, EFCAB3, EFHD1, EFL1, EFNB1, EFNB2, EFNB3, EFR3A, EFR3B, EGFR, EHD1, EHD4, EHHADH, EHMT1, EIF2AK2, EIF2B2, EIF2B5, EIF3A, EIF3B, EIF3C, EIF3D, EIF3E, EIF3F, EIF3G, EIF3H, EIF3I, EIF3K, EIF3L, EIF3M, EIF4B, EIF4E2, EIF4ENIF1, EIF4G2, ELAPOR2, ELMOD2, ELOB, ELOVL1, ELOVL4, ELOVL7, ELP1, ELP4, EMB, EMC1, EMC6, ENDOG, ENPP1, ENTR1, EPB41, EPB41L1, EPB41L2, EPB41L3, EPB41L4B, EPB41L5, EPHA2, EPHA3, EPHA4, EPHA7, EPHB4, EPHX1, EPN2, ERBB2, ERBIN, ERC1, ERCC6L, ERG28, ERGIC1, ERGIC2, ERICH5, ERLIN1, ERLIN2, ERMP1, ERN1, ERO1A, ERP29, ESF1, ESPL1, ESRRA, ESYT2, ETFA, ETFB, ETNK1, EXD2, EXOC2, EXOC3, EXOC4, EXOC5, EZR, FA2H, FAAH, FAAP20, FADS1, FAM117B, FAM120A, FAM120C, FAM135A, FAM169A, FAM171B, FAM193A, FAM193B, FAM219A, FAM234A, FAM91A1, FANCA, FANCI, FAR1, FAR2, FARP1, FASTKD5, FAU, FBL, FBLL1, FBRS, FBXL20, FBXL4, FBXO30, FBXO42, FBXO45, FBXO5, FCHO2, FCSK, FERMT2, FGD1, FHIP1A, FHOD1, FIBP, FKBP10, FKBP11, FKBP15, FKBP3, FKBP4, FLII, FLOT1, FLOT2, FLRT3, FLYWCH1, FMN2, FMR1, FN3KRP, FNBP1, FNDC3B, FOCAD, FOXK1, FRAS1, FRS2, FSD1, FTSJ1, FTSJ3, FURIN, FXR1, FXR2, FYTTD1, FZD3, FZD8, G3BP1, G3BP2, GAB1, GAK, GARRE1, GART, GBF1, GCC1, GCC2, GDE1, GDPD1, GEN1, GET4, GFOD1, GGA2, GGA3, GGCX, GGT7, GHDC, GIGYF1, GIGYF2, GINM1, GK, GKAP1, GLB1L2, GLE1, GLG1, GLMN, GLRB, GLT8D1, GLUL, GMEB2, GNA13, GNAS, GNL2, GNL3L, GNS, GOLGA2, GOLGA3, GOLGA4, GOLGB1, GOLT1B, GORAB, GPAA1, GPATCH1, GPBP1, GPBP1L1, GPI, GPM6A, GPM6B, GPR107, GPR108, GPRC5A, GPRC5B, GPRC5C, GPRIN1, GPRIN3, GPSM1, GPX8, GRAMD1C, GREB1L, GRID1, GRIPAP1, GSE1, GSK3A, GSK3B, GTF2F1, GTF2F2, GTF2H2C, GTF3C1, GTF3C3, GTSE1, GUCY1B1, GXYLT1, H1-0, H1-2, H2AC20, H2AC6, HABP4, HACD2, HACD3, HACL2, HADHA, HADHB, HAUS1, HAUS2, HAUS3, HAUS4, HAUS5, HAUS6, HAUS7, HAUS8, HAX1, HCN2, HDLBP, HEATR5B, HEATR6, HECA, HECTD1, HELZ, HERC1, HERC5, HERPUD1, HGS, HIGD1A, HIP1, HIP1R, HIRA, HK1, HLA-B, HMGB3, HMGN2, HMGN4, HOMER1, HOOK1, HOOK3, HOXA5, HOXB9, HPF1, HS2ST1, HSD17B11, HSD17B12, HSDL1, HSP90AB1, HSP90B1, HSPA1B, HSPA2, HSPA4L, HSPA6, HSPA8, HSPE1, HTRA2, HUWE1, HYCC1, HYOU1, IBA57, IBTK, ICE1, ICMT, IDE, IDH3A, IER3IP1, IFIT1, IFIT2, IFIT3, IFIT5, IFT20, IFT54, IFT74, IFT80, IFT81, IGF1R, IGF2BP1, IKBIP, IL1RAP, IL6ST, ILDR2, INPP5F, INPPL1, INTS2, INTS4, INTS7, IP6K1, IPO7, IPO8, IQCB1, IQGAP2, ISCA1, ISG20, ITCH, ITFG1, ITGA6, ITGA7, ITGB5, ITPKA, ITPR1, ITPRID2, ITPRIP, JAG2, JAM3, JPH3, JUN, JUP, KANK2, KANSL3, KARS1, KATNB1, KCNJ11, KCNJ8, KCNMB4, KCNQ5, KCTD9, KDELR2, KDM1B, KDM3A, KDM3B, KDSR, KEAP1, KHNYN, KIAA1191, KIAA1671, KIDINS220, KIF11, KIF13B, KIF14, KIF16B, KIF18B, KIF1B, KIF20A, KIF3A, KIF3B, KIF5C, KIRREL1, KIZ, KLC2, KLC4, KLF16, KLHL15, KLHL22, KLHL26, KNL1, KPNA2, KRI1, L3MBTL2, LAMTOR1, LAMTOR2, LAMTOR3, LAMTOR5, LAP3, LARP4B, LAS1L, LCMT2, LDAF1, LDAH, LDHA, LDHB, LDLRAP1, LEMD2, LENG8, LETM1, LETMD1, LGALS3BP, LGR4, LIAT1, LIFR, LIMA1, LIMCH1, LIN54, LIN7C, LIN9, LINGO1, LLGL1, LLGL2, LMAN2, LMAN2L, LMBR1, LMNA, LNPEP, LONP1, LPCAT1, LPCAT3, LPCAT4, LRBA, LRCH1, LRCH2, LRFN1, LRFN4, LRIF1, LRIG1, LRIG2, LRIG3, LRP2, LRP4, LRP6, LRPAP1, LRPPRC, LRRC47, LRRC57, LRRC59, LRRC8A, LRRC8B, LRRFIP2, LRRTM4, LSM14A, LSM14B, LSM4, LSS, LTN1, LUC7L, LUZP1, LYN, LYSMD4, LZTS2, M6PR, MACF1, MAD2L1, MAD2L2, MAK16, MAOA, MAP1LC3B, MAP2K7, MAP3K11, MAP3K20, MAP3K21, MAP3K7, MAP4, MAP4K3, MAP4K5, MAP7, MAP7D3, MAP9, MAPK1, MAPK13, MAPK9, MAPKAP1, MARCKS, MARF1, MARK1, MARK2, MARK3, MAST4, MAVS, MAZ, MB21D2, MCCC1, MCL1, MCM3AP, MDFIC, ME2, MEAK7, MED23, MESD, MET, MEX3A, MFF, MFSD8, MGA, MGAT1, MGRN1, MGST1, MIA2, MIB1, MIB2, MICAL2, MICALL1, MID1, MIGA1, MINK1, MKLN1, MKRN2, MLEC, MLF2, MLLT6, MOB4, MON2, MORC3, MORF4L2, MPC2, MPDU1, MPG, MPHOSPH10, MPHOSPH6, MPHOSPH9, MPP1, MPP7, MPZL1, MPZL2, MRM3, MRPL19, MRPL2, MRPL20, MRPL34, MRPL48, MRPL55, MRPS11, MRPS15, MRPS17, MRPS25, MRRF, MRTFA, MSMO1, MSN, MSRB3, MT-ATP8, MTA3, MTARC2, MTCL2, MTCL3, MTFR1, MTFR1L, MTFR2, MTHFR, MTMR1, MTMR10, MTMR14, MTMR3, MTR, MTX3, MVB12A, MYBL2, MYCBP2, MYH10, MYO1B, MYOF, MZT2B, N4BP1, N4BP2, NAA30, NAA35, NAPA, NAT10, NAV1, NBAS, NBEA, NBEAL1, NCAM1, NCAPD2, NCAPG2, NCAPH, NCBP3, NCK2, NCKAP5L, NCLN, NCOA3, NCOR2, NCSTN, NDC80, NDRG1, NDRG3, NDUFA10, NDUFA12, NDUFA2, NDUFA5, NDUFA9, NDUFAF3, NDUFAF4, NDUFB10, NDUFB11, NDUFB8, NDUFS1, NDUFS2, NDUFS3, NDUFS5, NDUFS7, NDUFS8, NDUFV1, NDUFV2, NEDD1, NEDD4L, NEK1, NEK4, NEK7, NELFCD, NEMP1, NEO1, NF2, NFATC3, NFIC, NFKB1, NFXL1, NHERF1, NHERF2, NHLRC3, NIBAN1, NIBAN2, NIF3L1, NIPA1, NIPAL3, NIPSNAP1, NIPSNAP2, NISCH, NKX2-5, NLGN2, NMD3, NME5, NME6, NME7, NOC4L, NOL10, NOL7, NOL8, NOL9, NOMO1, NOP14, NOP16, NOTCH3, NPC1, NPHP1, NPHP4, NPLOC4, NPM1, NPM3, NR2F2, NRM, NRP1, NSD1, NSUN5, NT5C3A, NUDC, NUDCD2, NUDCD3, NUDT16L1, NUFIP2, NUMB, NUMBL, NUP107, NUP133, NUP153, NUP160, NUP205, NUP214, NUP35, NUP37, NUP42, NUP54, NUP58, NUP62, NUP88, NUP98, NUSAP1, NVL, NXF1, NYNRIN, OARD1, OAT, OBSL1, OCA2, OCIAD1, OCRL, ODR4, OFD1, OGT, OPA1, ORMDL3, OSBP, OSBPL11, OSBPL3, OSBPL6, OSTC, OSTF1, OXA1L, OXR1, P2RY1, P4HA1, PACS1, PACSIN2, PACSIN3, PAG1, PAIP1, PAK4, PALD1, PALLD, PALM, PALM2AKAP2, PAN2, PANK4, PANX1, PAPSS2, PARD3, PARD6B, PARN, PARP9, PASK, PATJ, PATL1, PCCB, PCDH19, PCDH7, PCDH9, PCDHGB5, PCGF1, PCID2, PCK2, PCM1, PCMTD2, PCNT, PCYOX1, PCYT1A, PDCL, PDCL3, PDE8A, PDE9A, PDIA3, PDIA4, PDIA6, PDLIM7, PDXP, PDZD11, PEAK1, PEDS1, PES1, PEX11B, PEX14, PEX19, PEX5, PEX6, PFAS, PFDN1, PFDN2, PFDN4, PFDN5, PFDN6, PFKM, PGAM5, PGAP1, PGP, PHACTR4, PHC2, PHF2, PHLDB2, PI4KA, PI4KB, PICALM, PIEZO1, PIGC, PIGG, PIGK, PIGM, PIGN, PIGO, PIGP, PIGS, PIGT, PIGW, PIGX, PIH1D1, PIK3AP1, PIK3C2A, PIK3C2B, PIK3CB, PIK3R3, PIKFYVE, PIN4, PIP5K1A, PIP5K1C, PKD2, PKN2, PKP2, PLCB1, PLCB3, PLCL2, PLD1, PLD6, PLEKHA1, PLEKHA3, PLEKHA5, PLEKHA7, PLEKHG1, PLEKHG3, PLEKHM3, PLOD1, PLPP1, PLSCR1, PLXNA1, PML, PNN, PNPLA6, POC1B, PODXL2, POGLUT1, POGLUT3, POLA1, POLA2, POLD1, POLDIP2, POLDIP3, POLE, POLR1B, POLR1E, POLR2B, POLR2E, POLR2L, POLR2M, POLR3A, POM121, POM121C, POMGNT1, POMT1, PON2, POP7, PPAN, PPFIA1, PPIB, PPID, PPM1A, PPM1B, PPM1G, PPM1L, PPP1R12A, PPP1R12C, PPP1R13B, PPP1R13L, PPP1R15A, PPP1R15B, PPP1R16B, PPP1R35, PPP1R3F, PPP1R9A, PPP2R3A, PPP2R5D, PPP6R1, PPP6R2, PPP6R3, PRAF2, PRDX4, PRDX5, PRKAA1, PRKAR2A, PRKAR2B, PRKCD, PRKCI, PRKCQ, PRKCSH, PRKD1, PRKD2, PRKD3, PRKRA, PRMT2IP, PRORP, PRR12, PRR14, PRR5, PRRC2B, PRRT4, PSD3, PSEN1, PSMA1, PSMA3, PSMA5, PSMA6, PSMB3, PSMB4, PSMB5, PSMB6, PSMC1, PSMC2, PSMC3, PSMC3IP, PSMC6, PSMD2, PSME1, PSME3, PSMG2, PSRC1, PTGR3, PTK7, PTMS, PTPMT1, PTPN13, PTPN14, PTPN3, PTPN9, PTPRF, PTPRG, PTPRJ, PTPRM, PTPRS, PTPRU, PTTG1, PYCR1, PYM1, QSER1, R3HDM1, R3HDM2, RAB10, RAB11B, RAB11FIP1, RAB11FIP2, RAB11FIP5, RAB18, RAB1A, RAB22A, RAB24, RAB27A, RAB27B, RAB31, RAB33B, RAB34, RAB3B, RAB3D, RAB3IP, RAB6A, RAB6B, RAB8B, RABAC1, RABGAP1, RABL6, RAD23B, RAD54B, RAE1, RALA, RALBP1, RALGAPA1, RALGAPB, RALY, RAP1B, RAP1GDS1, RAPGEF6, RASAL2, RASSF7, RASSF8, RAVER1, RBBP9, RBIS, RBM12B, RBM19, RBM3, RBM41, RBM42, RBMS2, RBSN, RC3H1, RCC1L, RCHY1, RCN2, RDH10, RDX, REEP1, REEP2, REEP3, REEP6, REPIN1, RETREG2, RETREG3, REXO4, RFLNB, RFTN1, RFX1, RGP1, RHBDF2, RHOT1, RHOT2, RIC1, RICTOR, RIDA, RIGI, RINT1, RIOK1, RIOX1, RIPK1, RLIG1, RMDN2, RNF10, RNF149, RNF213, RNF214, RNF8, RNH1, ROBO1, ROBO2, ROCK1, ROCK2, ROR1, ROR2, RP2, RPAP1, RPAP3, RPF2, RPGRIP1L, RPL10, RPL13, RPL18A, RPL19, RPL21, RPL26, RPL26L1, RPL28, RPL35, RPL36, RPL38, RPL4, RPL7L1, RPLP1, RPN2, RPP14, RPP25L, RPRD1B, RPRD2, RPS10, RPS13, RPS16, RPS18, RPS19, RPS25, RPS26, RPS27A, RPS28, RPS3A, RPS4X, RPS6, RPS6KC1, RPS9, RRAGC, RRBP1, RRM2, RRM2B, RRP36, RRP7A, RTN1, RTN3, RTN4, RUNDC1, RUVBL1, RUVBL2, SACK1B, SACS, SALL1, SALL2, SAMD1, SAMD8, SAR1A, SARAF, SARS1, SASS6, SATB2, SBF1, SCAP, SCAPER, SCFD2, SCRIB, SCYL2, SCYL3, SDAD1, SDF2, SDF2L1, SDF4, SEC13, SEC16A, SEC23A, SEC24C, SEC31A, SEC61B, SECISBP2, SELENOS, SEMA4B, SEMA6A, SENP1, SEPTIN3, SEPTIN5, SERBP1, SESN2, SET, SETD2, SF3B2, SF3B4, SFT2D2, SFXN4, SGCB, SGCE, SGMS1, SGPP1, SGTA, SH2B2, SH3BP4, SH3BP5L, SH3D19, SH3GL3, SH3KBP1, SHB, SHKBP1, SHOC1, SIGMAR1, SIPA1L2, SIRPA, SIRT1, SIRT5, SKA3, SKIC2, SKIC3, SLAIN1, SLC12A6, SLC12A9, SLC15A4, SLC16A1, SLC16A10, SLC18B1, SLC19A2, SLC1A1, SLC1A4, SLC1A5, SLC20A1, SLC20A2, SLC23A2, SLC25A17, SLC26A11, SLC26A2, SLC26A6, SLC27A2, SLC27A3, SLC29A2, SLC30A4, SLC35A1, SLC35B2, SLC35F2, SLC35H1, SLC37A4, SLC38A2, SLC39A11, SLC3A2, SLC41A3, SLC43A1, SLC44A1, SLC44A5, SLC47A1, SLC4A1AP, SLC4A2, SLC5A6, SLC66A2, SLC75A1, SLC7A6, SLC9B2, SLCO3A1, SLCO4C1, SLIRP, SLMAP, SLX9, SMARCA1, SMARCA5, SMG1, SMG5, SMG6, SMG7, SMG9, SMIM19, SMO, SNAP23, SND1, SNRPD3, SNTB1, SNTB2, SNX1, SNX12, SNX14, SNX17, SNX2, SNX25, SNX27, SNX3, SNX30, SNX5, SNX6, SNX9, SORBS1, SOWAHC, SPAG1, SPAG5, SPATA2, SPATA24, SPECC1L, SPEN, SPG21, SPOUT1, SPPL2B, SPRED2, SPRY1, SPTBN2, SPTLC1, SPTLC2, SQSTM1, SRBD1, SRC, SRP14, SRP19, SRP54, SRP68, SRP9, SSH3, SSR4, SSX2IP, STAM, STAM2, STARD3NL, STAT1, STAT5B, STAU1, STAU2, STEAP1, STIL, STIP1, STK11, STK11IP, STOML2, STON1, STON2, STRAP, STRBP, STRN4, STT3A, STUB1, STX12, STX16, STX17, STX4, STX6, STX7, STXBP1, STXBP4, STXBP6, SUCO, SUGT1, SUMO2, SUPT4H1, SURF4, SUSD5, SV2A, SWAP70, SYAP1, SYDE1, SYNDIG1, SYNE3, SYNJ2, SYNM, SYPL1, SYT9, TAB1, TAB2, TACC2, TACC3, TAF1, TAF7, TANC1, TAP2, TARBP1, TARBP2, TARS2, TASOR, TAX1BP1, TBC1D10A, TBC1D12, TBC1D22B, TBC1D23, TBC1D5, TBK1, TBL2, TBPL1, TC2N, TCHP, TCOF1, TCP1, TDRD3, TDRKH, TDRP, TECR, TEFM, TELO2, TENM3, TENT4B, TEX10, TEX9, TFAM, TFB1M, TFB2M, TFE3, TFEB, TFG, TGFBR1, TGOLN2, THAP11, THOC5, THUMPD3, TIAL1, TIAM1, TIPIN, TJP1, TLE1, TM9SF1, TM9SF2, TM9SF3, TM9SF4, TMA16, TMA7, TMCC1, TMCC3, TMCO4, TMED10, TMED2, TMED8, TMEM106B, TMEM131, TMEM147, TMEM160, TMEM167A, TMEM168, TMEM179B, TMEM184B, TMEM192, TMEM205, TMEM222, TMEM231, TMEM242, TMEM245, TMEM258, TMEM33, TMEM39A, TMEM41A, TMEM51, TMEM53, TMEM59, TMEM59L, TMEM63B, TMEM63C, TMEM94, TMEM9B, TMF1, TMT1A, TMUB1, TMX4, TNFRSF10B, TNIK, TNIP1, TNRC6A, TNRC6B, TOLLIP, TOM1, TOM1L1, TOM1L2, TOMM5, TOMM7, TOMM70, TOP2B, TOP3B, TOR1A, TP53BP2, TP53I11, TP53RK, TPD52L2, TPI1, TPM1, TRAF3IP2, TRAF7, TRAM2, TRAPPC1, TRAPPC10, TRAPPC11, TRAPPC12, TRAPPC14, TRAPPC2B, TRAPPC2L, TRAPPC3, TRAPPC4, TRAPPC5, TRAPPC6B, TRAPPC8, TRAPPC9, TRIM2, TRIM26, TRIM27, TRIM3, TRIM37, TRIM4, TRIM56, TRIM9, TROAP, TRPM4, TSC1, TSC22D4, TSHZ3, TSLIG3A, TTC1, TTC12, TTC13, TTC17, TTC28, TTC3, TTC31, TTC4, TTC7B, TTF2, TTI1, TTK, TTYH3, TUBGCP2, TUFT1, TULP3, TUSC2, TUT7, TXNDC12, TXNDC5, TXNL1, TYMS, UBA2, UBA6, UBAP1, UBAP2, UBAP2L, UBE2S, UBE3C, UBE3D, UBE4A, UBL4A, UBQLN2, UBQLN4, UBR2, UBR5, UBTF, UBXN6, UCHL1, UCHL5, UFD1, UFL1, UGGT1, UNC45A, UNC5B, UNC5C, UNC93B1, UNG, UPK3BL2, URB1, URI1, USO1, USP10, USP11, USP13, USP15, USP16, USP19, USP20, USP25, USP28, USP3, USP30, USP32, USP36, USP46, USP47, USP54, USP6NL, USP7, UTP11, UTP14A, UTP18, UTP20, UTP25, UTP3, UTRN, UXT, VBP1, VCL, VCP, VCPIP1, VIPAS39, VPS13A, VPS13B, VPS13C, VPS13D, VPS16, VPS18, VPS29, VPS33A, VPS33B, VPS37A, VPS39, VPS41, VPS45, VPS50, VPS51, VPS52, VPS54, VPS8, WAC, WASHC2A, WASHC2C, WASHC3, WASHC4, WASHC5, WBP11, WDCP, WDR11, WDR12, WDR13, WDR18, WDR20, WDR44, WDR46, WDR48, WDR5, WDR62, WDTC1, WIPI1, WIPI2, WIZ, WNK1, WNK3, WRAP73, WRN, WWOX, WWP2, XIAP, XPO1, XPO6, XPR1, XRN1, YES1, YIF1B, YIPF4, YIPF5, YIPF6, YME1L1, YTHDC2, ZBED1, ZBTB9, ZC3H7A, ZC3HAV1, ZCCHC2, ZDBF2, ZDHHC13, ZDHHC14, ZDHHC17, ZDHHC18, ZDHHC5, ZDHHC8, ZER1, ZFAND5, ZFC3H1, ZFP1, ZFP91, ZFPL1, ZFYVE16, ZFYVE27, ZFYVE9, ZMYM1, ZNF217, ZNF24, ZNF292, ZNF346, ZNF428, ZNF451, ZNF507, ZNF512B, ZNF536, ZNF598, ZNF655, ZNF691, ZNF746, ZNF771, ZNF776, ZNF787, ZNRD2, ZSCAN21, ZUP1, ZW10, ZWINT, ZYG11A, ZZZ3

Column: PMIC-21-2000279-s005.xlsx-List_of_DAPs-Unnamed_29
Genes (1005): AAAS, ABCA3, ABCB1, ABCB10, ABCB9, ABCC1, ABCC4, ABCC5, ABCD3, ABCG2, ABHD12, ABHD13, ACADVL, ACBD3, ACBD5, ACP1, ACSL3, ACSL4, ACTN1, ADAM17, ADCY3, ADCY9, ADGRB1, ADGRL2, ADIPOR1, ADPGK, AFG2B, AFG3L2, AGPAT1, AGPAT2, AGPAT3, AHCY, AK2, AKAP1, AKTIP, ALCAM, ALDH3A2, ALDH7A1, ALG10, ALG11, ALG6, ALG9, AMFR, AMIGO2, ANKLE2, ANKRD13A, ANO10, ANO6, ANXA1, ANXA5, AP4E1, APBB1, APBB2, APP, APPL1, APPL2, AQR, ARCN1, ARF1, ARFGAP2, ARFGAP3, ARFGEF1, ARFGEF2, ARFIP1, ARFIP2, ARHGAP1, ARHGEF10, ARL13B, ARL6IP5, ARL6IP6, ARMC10, ARMCX3, ARPC2, ASIC1, ASPH, ATF6, ATF6B, ATL1, ATL2, ATP11C, ATP13A1, ATP13A3, ATP1A1, ATP1B1, ATP1B3, ATP2B1, ATP2C1, ATP5F1B, ATP6AP1, ATP6AP2, ATP6V0A1, ATP6V0A2, ATP6V0D1, ATP6V1F, ATP7A, ATP7B, ATP9A, ATPAF1, AUP1, AVEN, BAG6, BANF1, BBS7, BCAP31, BCL2L13, BET1, BET1L, BICD1, BIRC6, BLTP2, BLTP3B, BLZF1, BNIP1, BRI3BP, BSDC1, BSG, BTN3A2, BTN3A3, BZW1, C17orf75, C19orf25, C2CD2L, C2CD4C, C6orf47, C9orf72, CAB39, CADM1, CALR, CALU, CAMLG, CANT1, CANX, CAPN2, CAPNS1, CASK, CAV1, CBARP, CBR1, CBX5, CCDC22, CCDC47, CCDC93, CCNB2, CDC42EP1, CDCA3, CDK5RAP3, CDKAL1, CEMIP2, CENPH, CERS2, CERS4, CERS6, CGRRF1, CHML, CHMP7, CHRNA5, CHST14, CISD1, CISD2, CKAP4, CLCC1, CLCN2, CLCN7, CLGN, CLN8, CLPB, CLPTM1, CLPTM1L, CLTA, CLTC, CNNM3, CNNM4, COG1, COG2, COG3, COG4, COMMD1, COMMD2, COMMD3, COMMD4, COMMD5, COMMD7, COMMD9, COMT, COPG1, CORO7-PAM16, CPD, CPOX, CSNK1G3, CTDNEP1, CTNND1, CUTA, CXADR, CYB5A, CYB5B, CYB5R3, CYLD, CYP51A1, CYP7B1, CYRIB, DAG1, DCAKD, DCD, DDOST, DDRGK1, DDX50, DDX54, DEGS1, DENND4B, DENND5B, DEPDC1B, DERL1, DERL2, DESI2, DGKE, DHCR7, DHRS1, DHRS13, DHRS7, DHRS7B, DHX57, DLG5, DMXL1, DNAJB12, DNAJB14, DNAJC1, DNAJC14, DNAJC16, DNAJC3, DNAJC7, DNM1L, DOLK, DPY19L1, DPY19L3, DSC2, DSTN, EBAG9, EBP, ECE1, ECHS1, EFNB1, EFNB2, EHD1, EI24, EIF1, EIF2AK3, EIF6, ELAPOR2, ELMOD2, EMC1, EMC10, EMC2, EMC3, EMC4, EMC6, EMC7, EMC8, EMC9, EMD, ENTREP3, EPHA2, EPHA7, EPHB4, EPHX1, ERGIC1, ERGIC2, ERMP1, ERP29, ERP44, ESD, ESPL1, ESYT1, ESYT2, ETNK1, EXD2, EXOC1, EXOC2, EXOC3, EXOC5, F11R, FADS2, FAF2, FAM177A1, FAM8A1, FAM91A1, FAR2, FBXL4, FDFT1, FHL1, FITM2, FKBP15, FKBP8, FLOT1, FLOT2, FLVCR1, FN1, FNDC3A, FNDC3B, FXR1, FXR2, FZD3, GANAB, GBA2, GBF1, GCC1, GDE1, GDI2, GET4, GFM1, GGCX, GGT7, GINM1, GJA1, GJC1, GK, GLE1, GLRB, GLRX3, GNAI2, GNL1, GNS, GOLGA2, GOLGA3, GOLGA4, GOLGA5, GOLGB1, GOPC, GORAB, GORASP2, GOSR1, GOSR2, GPAA1, GPAT4, GPBP1, GPD2, GPHRA, GPI, GPM6A, GPN1, GPR107, GPR108, GPRC5C, GRAMD1A, GRAMD1B, GRAMD1C, GRAMD2B, GRAMD4, GRB2, GRID1, GUCY1B1, H2AX, H3C7, HACD2, HAX1, HGS, HIP1, HK1, HLA-A, HLA-C, HM13, HMGCR, HMOX2, HOOK3, HSD17B11, HSD17B12, HSPA2, HSPA5, HSPBP1, IDE, IDH3A, IFT20, IGF1R, IGF2R, IGSF3, IKBIP, ILDR2, IMMT, INF2, INSR, IP6K1, ISCA1, ISCA2, ISOC1, ITCH, ITGA2, ITGA5, ITGA6, ITGA7, ITGAV, ITGB1, ITM2B, ITM2C, ITPR1, ITPR2, ITPR3, ITPRID2, ITPRIP, JPH1, JUP, KCNB2, KCNG1, KCNJ11, KCNJ8, KCTD9, KDSR, KHNYN, KIAA0319L, KIAA1549, KIAA2013, KIF20A, KIF22, KIRREL1, KLHL22, KTN1, LAMTOR1, LAMTOR2, LBR, LCLAT1, LEMD2, LEMD3, LLGL1, LMAN1, LMAN2, LMBR1, LMF2, LMNA, LNPEP, LNPK, LPCAT1, LPCAT2, LPCAT3, LPCAT4, LPGAT1, LRBA, LRCH4, LRIG2, LRP2, LRP8, LRRC57, LRRC59, LRRC8A, LRRC8B, LRRC8C, LRRC8D, LRRC8E, LSG1, LSM1, LSR, LTAP1, LYN, LYSMD3, M6PR, MACO1, MACROH2A2, MAD2L1, MAGT1, MAPK1, MARK1, MARK2, MARK3, MARVELD2, MAVS, MB21D2, MBOAT2, MBOAT7, MCAM, MCM3AP, MCOLN3, MCTS1, MDH2, MEAK7, MFF, MIA3, MIF, MIGA1, MKRN2, MLEC, MMGT1, MON2, MOSPD2, MPDU1, MPP7, MPZL1, MPZL2, MRPL28, MTARC1, MTARC2, MTDH, MTFR1, MTFR1L, MTFR2, MTHFR, MTMR14, MTPN, MTR, MTX1, MTX3, MXRA7, MYCBP2, MYOF, N4BP1, NAPA, NBAS, NBR1, NCAPG2, NCBP3, NCSTN, NDC1, NDUFA5, NDUFAF2, NDUFB8, NDUFS1, NDUFS2, NDUFS3, NDUFV1, NDUFV2, NECTIN2, NEDD4, NELFCD, NEMP1, NETO2, NFXL1, NHLRC3, NIPSNAP1, NIPSNAP2, NLE1, NME1, NME3, NOB1, NOMO2, NOTCH1, NOTCH2, NPC1, NPLOC4, NPTN, NRM, NSDHL, NUDT19, NUP107, NUP133, NUP155, NUP160, NUP188, NUP205, NUP210, NUP214, NUP35, NUP42, NUP43, NUP54, NUP58, NUP62, NUP85, NUP88, NUP98, NUS1, NXF1, NXT1, OCIAD1, OCLN, ODR4, OPA1, ORMDL2, OSBP, OSBPL10, OSBPL11, OSBPL2, OSBPL3, OSBPL8, OSBPL9, OTULINL, P4HB, PANX1, PARP16, PBXIP1, PCDH7, PDCL, PDE3B, PDIA3, PDIA4, PDK1, PDXDC1, PDZD8, PFAS, PGAP1, PGK1, PGRMC2, PHIP, PI4KB, PIGK, PIGN, PIGO, PIGP, PIGS, PIGT, PIGU, PIGX, PIK3R1, PIK3R2, PIN1, PITRM1, PKD2, PKMYT1, PKP4, PLD1, PLD3, PLEKHA8, PLPP3, PLXNB2, PML, PMPCB, PNPLA6, PODXL2, POGLUT3, POLDIP2, POM121C, POMGNT1, POR, PPA2, PPFIBP1, PPIA, PPIB, PPM1A, PPM1B, PPM1L, PPP1R15B, PPP2R3A, PREB, PRKAR2A, PRKAR2B, PRKCD, PRKCH, PRKCI, PRORP, PRRT4, PRXL2A, PSMA1, PSMA2, PSMA3, PSMA6, PSMB1, PSMB3, PSMB4, PSMB5, PTDSS1, PTDSS2, PTGES3, PTK7, PTPN1, PTPN2, PTPRF, PTPRG, PTRH2, QSOX2, RAB11B, RAB11FIP5, RAB23, RAB27A, RAB27B, RAB29, RAB31, RAB3B, RAB3D, RAB3GAP1, RAB3GAP2, RAB7A, RABL3, RAC1, RAE1, RALGAPA1, RALGAPB, RAP1A, RARS2, RCN2, RDH11, RDH14, REEP2, REEP4, REEP5, RELL1, RER1, RETREG1, RETSAT, RFT1, RGP1, RHBDD2, RHOT2, RIC1, RINT1, RMDN2, RMDN3, RNF185, RNFT1, RNH1, ROR2, RPF2, RPN1, RPN2, RPS27A, RRBP1, RTN1, RTN3, RUSF1, SACM1L, SALL2, SAR1A, SAR1B, SBDS, SCAMP1, SCAMP3, SCARB1, SCCPDH, SCD, SCD5, SCFD1, SCFD2, SCYL1, SCYL3, SDHB, SEC11A, SEC11C, SEC16A, SEC22B, SEC23A, SEC23B, SEC23IP, SEC24A, SEC24B, SEC24C, SEC31A, SEC63, SEMA4C, SENP1, SENP2, SFT2D3, SFXN4, SGMS1, SGPL1, SGTA, SIGMAR1, SLC12A2, SLC12A4, SLC12A7, SLC19A1, SLC1A1, SLC1A3, SLC1A4, SLC1A5, SLC22A5, SLC23A2, SLC25A46, SLC26A11, SLC26A2, SLC27A2, SLC27A3, SLC27A4, SLC29A1, SLC30A1, SLC30A5, SLC30A6, SLC30A7, SLC30A9, SLC33A1, SLC35A2, SLC35E1, SLC35F2, SLC35H1, SLC38A1, SLC38A2, SLC39A10, SLC39A11, SLC39A14, SLC3A2, SLC41A3, SLC4A2, SLC4A7, SLC5A3, SLC6A15, SLC6A6, SLC6A8, SLC6A9, SLC75A1, SLC7A1, SLC7A2, SLC7A5, SLC9A1, SMARCB1, SMCR8, SMIM12, SMPD2, SMPD4, SMU1, SNAP23, SNAP47, SNX14, SNX19, SNX25, SNX27, SNX3, SOAT1, SORD, SPAG5, SPCS1, SPCS2, SPCS3, SPG21, SPINT2, SPPL2B, SPRY4, SPTLC1, SPTLC2, SQSTM1, SRC, SRPRA, SRPRB, SSR1, SSR4, ST13, ST7, STAM, STAM2, STARD3, STBD1, STEAP1B, STEAP2, STEAP3, STIM1, STIM2, STING1, STOM, STT3B, STX10, STX12, STX16, STX18, STX3, STX5, STX6, STX7, STX8, STXBP3, SUN1, SUN2, SYNE2, SYNE3, SYVN1, TACC1, TAP1, TAP2, TAPT1, TARS2, TBC1D10B, TBC1D19, TBC1D20, TBC1D22B, TBC1D23, TBC1D5, TBL2, TDRKH, TEX2, TEX264, TFRC, TGFBR1, THEM6, TIAM1, TJAP1, TMCC3, TMCO1, TMED2, TMED8, TMED9, TMEM106C, TMEM109, TMEM115, TMEM120B, TMEM131, TMEM131L, TMEM147, TMEM160, TMEM161A, TMEM161B, TMEM165, TMEM192, TMEM201, TMEM209, TMEM214, TMEM219, TMEM230, TMEM258, TMEM259, TMEM263, TMEM35B, TMEM38B, TMEM39A, TMEM43, TMEM87A, TMEM87B, TMEM9, TMF1, TMPO, TMTC1, TMTC3, TMX1, TMX2, TMX3, TMX4, TOLLIP, TOM1, TOM1L1, TOM1L2, TOMM22, TOMM70, TOP2B, TOR1AIP1, TOR1AIP2, TPI1, TRA2A, TRABD, TRIM13, TRIP11, TRPM4, TRPM7, TSPAN14, TTC13, TTC17, TTLL12, TULP3, TUSC3, TYW1, UBAC2, UBE2G2, UBE2J1, UBE4A, UBL4A, UBR2, UBXN4, UBXN6, UBXN8, UCHL1, UCHL5, UFL1, UFSP2, UGGT1, UGT8, UMPS, UNC5B, UNC93B1, USE1, USO1, USP11, USP13, USP19, USP20, USP3, USP30, USP32, USP33, VAMP2, VAMP3, VAMP7, VANGL1, VANGL2, VAPA, VAPB, VAT1, VEZT, VIPAS39, VKORC1L1, VMA12, VMA21, VMA22, VMP1, VPS13A, VPS13B, VPS13D, VPS26A, VPS33B, VPS35, VPS39, VPS45, VPS52, VPS53, VPS54, VRK2, VTI1A, VTI1B, WDR11, WDR20, WDR41, WDR6, WDR7, WFS1, WLS, YES1, YIF1A, YIF1B, YKT6, YME1L1, ZC3HAV1, ZDHHC13, ZDHHC17, ZER1, ZFPL1, ZMPSTE24, ZMYM1
